Paper: PMC5486569
Gene lists read by software from the paper's tables and supplementary files (Rummagene). Names were converted to human gene symbols, whatever the organism studied; row order is not kept.

Column: 432_2017_Article_2358.nxml--a_TCGA_Her2-_vs_TCGA_Her2; 432_2017_Article_2358.nxml--c_JCO_2011_versus_TCGA; 432_2017_Article_2358.nxml--Unnamed_4
Caption: mutations seen in breast cancer. For example, in the BC TCGA cohort there are 3**4**  Comparison between number of patients with mutations and without mutations in each cohort using Fischer’s exact testGeneABL1APCATMBRAFBRCA1CSF1RCTNNB1EGFRERBB2FBXW7HRASKITKRASMAP2K4METMSH2NF1NF2PIK3CAPTENSMAD4SMARCB1SMOTP53WT1
Genes (25): ABL1, APC, ATM, BRAF, BRCA1, CSF1R, CTNNB1, EGFR, ERBB2, FBXW7, HRAS, KIT, KRAS, MAP2K4, MET, MSH2, NF1, NF2, PIK3CA, PTEN, SMAD4, SMARCB1, SMO, TP53, WT1
